Paper: PMC11811301
Source: Rummagene, which extracts columns of genes from supplementary tables. Genes are given as human symbols even where the study used another organism, and not in the table's order.

Column: 44319_2024_328_MOESM1_ESM.pdf-0-Protein_name; 44319_2024_328_MOESM2_ESM.pdf-3-Protein_name
Genes (31): ABCD3, ACAA1, ACAD11, ACBD5, AGPS, ALDH3A2, BABAM2, CAT, DNM1L, FAR1, GSTK1, HACL1, HSD17B4, IDE, IDH1, IDI1, MED1, PEX11B, PEX14, PEX3, PEX5, PIK3R4, PNPLA8, PPARA, PTGIS, RAB8B, SCP2, SOD1, TKT, USP9X, VIM

Column: 44319_2024_328_MOESM2_ESM.pdf-2-Unnamed_1
Genes (8): ACBD5, CAT, GSTK1, HACL1, PEX11B, PEX14, PEX5, SCP2

Column: 44319_2024_328_MOESM2_ESM.pdf-2-Unnamed_7
Genes (17): ACBD5, AGPS, CAT, DNM1L, FAR1, GSTK1, HACL1, IDE, PEX11B, PEX14, PEX3, PNPLA8, PTGIS, SCP2, SOD1, TKT, USP9X

Column: 44319_2024_328_MOESM2_ESM.pdf-2-66hh_Protein_nUanmifUee6nchUtinefiefdecctteedd
Genes (27): ABCD3, ACAA1, ACAD11, ACBD5, AGPS, ALDH3A2, BABAM2, CAT, DNM1L, FAR1, GSTK1, HACL1, HSD17B4, IDE, IDH1, IDI1, PEX11B, PEX14, PEX3, PEX5, PIK3R4, PNPLA8, PTGIS, SCP2, SOD1, TKT, USP9X
